Paper: PMC12606276 (part 1 of 2)
Gene lists read by software from the paper's tables and supplementary files (Rummagene). Names were converted to human gene symbols, whatever the organism studied; row order is not kept.

Column: 41698_2025_1121_MOESM1_ESM.pdf-20-DYNC1I2
Genes (49): AGO1, AGO2, AGO3, AGO4, CNTNAP2, DKC1, DTNB, DYNC1I1, F10, FLNA, HOXB6, IGF1R, KIAA1217, KLHDC10, LAMB2, MACO1, MMP14, MMP24, MSI2, MTERF3, NPC2, NXF1, NXF3, OSR2, OSTC, PEX3, PPP1R14B, PRSS54, RAC1, RET, SH3D19, SLC24A2, SLC36A1, SLC36A2, SLC36A3, SLC36A4, SLC7A7, SRCIN1, SV2A, TFAP4, TH, TPSAB1, TPSB2, TPSD1, TPSG1, UBAP2, XBP1, ZNF655, ZP1

Column: 41698_2025_1121_MOESM1_ESM.pdf-20-TAF4B
Genes (52): ABLIM1, ABLIM3, ACTN1, ACTN2, ATP9B, CCDC141, CIP2A, CLK2, CTRB1, CTRB2, CTRC, CTRL, CTSD, DLGAP1, DLGAP3, DLGAP4, DPYS, EIF4EBP2, FOS, FOSL1, FOSL2, GINS1, H2AC1, H2AC19, H2AC20, H2AC25, H2AC6, H2AZ2, LEO1, MAGI1, MAGI2, MAGI3, MYPN, PALLD, PRPSAP2, PRSS21, PRSS22, PRSS27, PRSS33, PRSS41, PRSS48, PRSS8, ROCK2, RPL28, RWDD1, SPART, SPEGNB, TAF4, TIAM1, TPST1, TPST2, ZBED4

Column: 41698_2025_1121_MOESM1_ESM.pdf-21-B3GAT1
Genes (52): ATP6V1A, BNIP3, CHI3L1, CHIT1, CIZ1, DLG1, DSCAML1, DYRK4, EIF4A1, EIF4A2, FAAH2, GBF1, GZMA, GZMK, IFT88, IPO4, ITPA, KHDRBS1, KHDRBS3, LEP, LRRC26, LRRC38, LRRC52, LRRC55, MASP1, MSANTD1, NLGN1, NLGN3, NLGN4X, NSRP1, OVGP1, PIGL, POSTN, RAB11FIP4, REG1A, SDC1, SDC2, SDC4, SEC63, SLC25A42, SLC5A12, SLC5A5, SLC5A6, SLC5A8, SPON1, TBC1D4, TMC1, TMC2, UTF1, ZNF106, ZNF142, ZNF576

Column: 41698_2025_1121_MOESM1_ESM.pdf-21-ZNF366
Genes (52): CD164, CDIP1, CELSR1, CELSR2, CPA1, CPA4, CPA5, CPA6, CPB2, CPO, CTCF, GTF3A, HNRNPK, HOXA10, HOXA11, HOXA9, HOXB9, HOXC11, HOXC9, HOXD10, HOXD11, KEL, MAT2A, MFSD1, MYLK, MYNN, NISCH, SALL2, SRSF3, ZBTB14, ZBTB17, ZBTB18, ZBTB2, ZBTB25, ZBTB35, ZBTB37, ZBTB38, ZBTB43, ZBTB6, ZNF143, ZNF219, ZNF224, ZNF296, ZNF341, ZNF358, ZNF408, ZNF473, ZNF516, ZNF521, ZNF710, ZNF787, ZNF850

Column: 41698_2025_1121_MOESM1_ESM.pdf-21-CTCFL
Genes (52): ABCG1, ADAT1, AP2A2, ARHGAP20, ASNS, CA1, CA13, CA14, CA2, CA3, CA5B, CA7, CD63, CHST10, CHST11, CHST8, CHST9, CYP3A4, CYP3A7-CYP3A51P, CYP4V2, DDC, DPP10, EGFL7, GADD45G, HNF4G, HSPA5, ITGB1, KDM5A, LSM6, NPR1, NPR2, PCBP3, PLIN2, PLOD3, PPM1D, PROM1, PTPRB, RGN, SBF1, SBF2, SELENOI, SLC22A4, SPEN, STING1, SUPT6H, TBXAS1, TIMP3, TLK2, TRDMT1, TUBG1, USP30, ZNF569

Column: 41698_2025_1121_MOESM1_ESM.pdf-22-ACAT1
Genes (52): APOH, ARHGEF16, ARPC1A, ASH1L, ATP8B2, CTNS, CUL1, DDX19A, DDX19B, DEAF1, FMNL1, FMNL3, GPCPD1, GPR180, HMGCS1, INHBC, INHBE, KLK3, MIMS2, NGEF, NSF, PHKA1, PHKA2, PIK3R3, PRR36, PTPRD, RNF150, SELE, SELL, SELP, SGCD, SLC15A1, SLC19A2, SLC4A2, SLC6A15, SLC6A16, SLC6A17, SLC6A18, SLC6A19, SLC6A20, SLC75A1, SOCS4, SOCS5, SVEP1, TGFB1, TMED4, TMEM145, WDPCP, YY1, YY2, ZFPM1, ZMYND10

Column: 41698_2025_1121_MOESM1_ESM.pdf-22-PSMA6
Genes (52): ACADS, ADAM10, ADD1, ANO8, ARHGEF18, CAMKMT, CANT1, CELA2A, CENPB, CHD3, CHD5, CHDH, CKAP5, CRYAA, CRYAB, CUBN, DUSP10, ECE1, EFCAB14, EIF4G1, EIF4G3, EMC2, EPB41L1, FARP2, FHDC1, GLCE, HES4, HMGCR, HSPB1, HSPB2, HSPB6, INF2, LYZ, MAX, MECOM, NCAPD3, PDCD6IP, PRDM16, RPL32, SGSH, SLC26A11, SLC30A1, SLC38A11, STRN3, ZBTB16, ZFP91, ZNF112, ZNF485, ZNF580, ZNF692, ZNF71, ZNF784

Column: 41698_2025_1121_MOESM1_ESM.pdf-22-CACNB1
Genes (52): ABL2, ADGRG7, ANK2, CACNB4, CAND1, CDH15, CDH23, CENPE, CENPF, CEP164, CSRNP1, CSRNP2, CSRNP3, DCHS1, DCHS2, DPP4, DSC1, DSC2, DSC3, DSG1, DSG2, DSG3, DSG4, FAIM, FAT1, FAT2, FAT3, FAT4, FILIP1, FILIP1L, GCC2, GNAO1, GOLGA3, GOLGA4, GOLGB1, HMMR, ITPRID2, JPT2, MADD, NADK2, NCOA6, NLK, NUMA1, PAN3, PHETA2, RORB, RRBP1, RTN4RL2, SLC25A30, TAX1BP1, THSD4, UBE2O

Column: 41698_2025_1121_MOESM1_ESM.pdf-23-JPT1
Genes (52): AGPAT2, ANK1, ARHGAP12, ARHGAP27, ARHGAP9, ARL14EP, ASAH2, ASAH2B, ATP1B1, BRD1, BRPF1, BRPF3, CES1, CES3, CES4A, CES5A, CRTAC1, DAG1, DDX46, ERMP1, ETNPPL, GCN1, JADE1, JADE2, JADE3, KDM4A, KDM4B, KDM4C, KDM4D, KDM4E, KIDINS220, LIG3, LIMCH1, LPIN3, MAPK1, MLLT10, MLLT6, OLA1, PHF14, PRPF6, SH3KBP1, SHANK1, SLC12A9, SLC24A4, SLC24A5, TDRD12, TEAD1, TTC7B, VAT1, VAT1L, WDR47, ZCCHC10

Column: 41698_2025_1121_MOESM1_ESM.pdf-23-ARHGAP15
Genes (52): AGPS, ATP6V1D, CCN1, CCN2, CCN3, CCN4, CCN5, CCN6, EIF2D, GPR84, HMCN1, ITGA6, ITGA7, KANSL3, LIN54, NRBP1, OBSCN, OSTF1, PLPP1, RABGAP1, RABGAP1L, RBAK, RBAK-RBAKDN, SMTNL1, SORBS3, TNK2, TP63, VHL, XPO5, ZFP92, ZNF107, ZNF160, ZNF181, ZNF184, ZNF208, ZNF302, ZNF347, ZNF48, ZNF497, ZNF510, ZNF518A, ZNF518B, ZNF665, ZNF688, ZNF689, ZNF729, ZNF747, ZNF764, ZNF785, ZNF84, ZNF91, ZNF99

Column: 41698_2025_1121_MOESM1_ESM.pdf-23-OGDH
Genes (52): ABCC4, ADAMTS20, ADAMTS9, ADARB1, AQP4, ATP6V0E1, BZW1, CA6, CA9, CAPSL, CASD1, CD109, COL10A1, COL25A1, COL8A2, DAB2IP, DDX39B, DRGX, EMC1, ETFRF1, FLG, GLRA1, GRAMD1B, GSS, ING4, ING5, KCNH1, LRRN1, LRRN2, MID1IP1, MYRF, NEGR1, NRCAM, NT5DC1, NTAN1, NVL, PDIA3, PI16, PPM1A, PTPRN, RAB39A, RAB39B, RALGAPB, RASAL2, SMC5, SPOP, TECPR2, TGFBI, TUBB6, TXNDC15, UGP2, ZDHHC14

Column: 41698_2025_1121_MOESM1_ESM.pdf-24-human_gene_symbol
Genes (54): ARHGEF6, ASAP3, ASIC4, BRINP3, CA10, CA12, CA2, CHAD, CHST8, COL9A2, CORO2B, CSRP2, CTSH, EHD3, EXTL1, FAM89A, GADD45G, GAL3ST1, GASK1B, GDF15, GFRA1, GPR17, INAVA, KANK1, MAP1A, MDK, MGLL, MPZL1, NAXE, NCS1, NECAB2, NLGN2, NNAT, NPB, NRGN, OLFM2, PDE4B, PSAP, RTKN, SCAMP4, SCUBE2, SDC3, SHISA9, SLITRK3, SOX13, SQSTM1, TBX2, TMEM163, TMEM229B, TMT1B, TNR, TUBA1C, WIPF1, ZMIZ1

Column: 41698_2025_1121_MOESM1_ESM.pdf-24-PRAG1
Genes (57): ABAT, ACAN, ACSF2, ADGRL3, ALCAM, APBA2, ATP2B4, BAG3, BCHE, CD24, CERS4, CHN1, CNIH3, COL14A1, COX4I1, COX6A1, DAB1, DCLK1, DNER, EGFR, ELOVL2, FSTL1, FYN, GTF2I, HEY2, HIGD2A, HK1, IGFBP2, ITM2C, KAT2B, LAMP5, MEGF11, MGAT5, MMP14, MMP16, MMP17, NEDD4L, NLGN1, NLGN4X, NMT1, NR2E1, PAPSS1, PDLIM5, PHLDB1, PI4KA, RALGDS, RIN2, RNASE1, SAMHD1, SH3PXD2A, SNX22, SPTAN1, SREBF1, TIMP4, VCAN, ZNF462, ZNF469

Column: 41698_2025_1121_MOESM1_ESM.pdf-24-LAMA5
Genes (56): ADARB2, AP1S2, APBB1, APBB2, ASPA, ATCAY, BBLN, CALD1, CAMK2A, CCDC8, CD276, CERCAM, CHST3, CXCL14, DDIT3, DUSP8, ENC1, EPN2, ERBB3, FAM241B, FAT1, FBLN2, FOXG1, FRZB, GPX4, HIP1, IGSF9B, KNDC1, MTSS1, MYORG, NANOS1, NEFH, NEFL, NES, OGDH, OGDHL, OLFM1, OPCML, PKIB, PLA2G2A, PRDX5, PTK2B, PTTG1IP, RAPGEF4, SFRP4, SGK1, SHROOM3, SIRT2, SLC1A1, SNPH, SUSD1, SUSD5, TMEM132C, TMEM132E, TMEM54, TSPAN5

Column: 41698_2025_1121_MOESM1_ESM.pdf-24-GRIA2
Genes (55): A1BG, ALDOA, ARRB1, ASIC1, BCAS1, CACNG4, CACNG7, CCDC50, CD81, CDH3, CDK5R2, CILK1, CLEC3B, CST3, CYSTM1, DSCAM, EBF4, GNG2, GPNMB, GRIA4, GRM5, GSE1, HOMER2, IFI27, KIF19, KIFC2, MBP, MT-CO3, MXRA7, MYO1B, MYO1D, NEFM, NEO1, NRN1, OLIG2, PCDH15, PLPP4, PPP1R1A, RAB5A, RASGRP1, RFTN2, RNF220, ROBO1, SH3BP4, SLC24A2, SLC7A8, SOX8, SPON2, STK32B, TUBA4A, TYRO3, UGT8, WFS1, WLS, WSCD1

Column: 41698_2025_1121_MOESM1_ESM.pdf-25-SLAIN1
Genes (57): ARHGAP31, ASCL1, ATP10B, AZGP1, B3GALT2, BAMBI, BMP2, C1orf198, CACNA1G, CLSTN1, CMTM5, COL1A2, DGCR2, DGKZ, DHRS7, DOCK10, FBXO32, FBXO7, FGD6, GALNT8, GLRB, GNPTAB, IRX2, KCNQ2, KHDRBS3, LRRC4C, MICA, MOXD1, MT-CO2, MT-ND1, MYL9, NHSL1, NRXN2, OAF, PGRMC1, PHACTR3, PRKCA, PTPRN, RAB31, RAP1GAP, RIMS4, ROBO2, S100A1, SCN3A, SELENBP1, SGCD, SLC25A6, SMAD3, SMOC1, SOX6, SSTR1, TAX1BP3, TNFRSF21, TSKU, UGDH, UROS, UST

Column: 41698_2025_1121_MOESM1_ESM.pdf-25-JUND
Genes (59): ABCB9, APC2, APP, ARX, ASIC2, ASTN2, ATP5ME, B3GNT7, BAALC, BOC, BRI3, C3orf70, CA11, CADM4, CAP2, CCK, CDKL1, CNTFR, COL20A1, COX5B, COX6A2, CRIP1, CSPG4, DOCK9, ECHS1, EIF4EBP3, ELFN2, F12, FAM174C, GLDN, GYG1, HOMER1, IGSF9B, IQSEC1, ITPRID1, KCND2, KCNG1, MAGEH1, MKRN1, MT-CO1, NKX2-2, PEG3, PFKFB2, PRRX1, PTPRS, RBPMS, RCBTB1, SDCBP2, SEMA3E, SLC35F3, SLC4A3, SLC8A3, SORCS2, STON2, TBC1D14, TENM3, TMEM255A, UQCRH, VAT1L

Column: 41698_2025_1121_MOESM1_ESM.pdf-25-TMEM140
Genes (56): ABHD2, ACADSB, ADGRV1, AFAP1L2, APCDD1, ATP1A3, ATP5F1C, ATP6V1F, CARMIL1, COL1A1, DPP10, DPP6, EMP2, FABP3, FNIP2, GPR37, GPR75, GRIN2D, HS3ST1, IDS, KAZN, KIAA1549, LIMS2, LRFN2, LRRC55, MAGED4B, METRNL, NAB2, NAV1, NCALD, NDUFB2, NLGN3, NTN1, PALM2AKAP2, PEPD, PLPPR4, RAB11B, RASSF2, RENBP, RNF144A, RPH3A, SERPINE2, SHISA7, SLC20A1, SLC22A17, SLC2A4RG, SLITRK1, SNCG, SPSB4, SULT1C4, SVIL, TPRG1L, TSPAN13, TUBB4B, UNC5B, ZBTB8B

Column: 41698_2025_1121_MOESM1_ESM.pdf-25-OSBPL3
Genes (54): ABCC1, ADAP1, ARHGAP22, ARHGDIG, ASTN1, ATAT1, CACNB3, CHST11, CREB5, DBI, DCN, DDR1, DIO2, DOCK7, DST, FMC1-LUC7L2, FNDC4, GLI3, GSG1L, H2AC20, HSD17B14, KIAA0040, KIF21A, L3MBTL4, LRIG3, LRRK2, LUM, LY6E, MAF, MAGED4, NAPB, NFASC, NPY, PHYHIPL, PJA2, PLK2, PLP1, PLPP3, PPP2R2B, PRKACB, PROCR, RAB11FIP4, RAB3A, SLITRK2, SNX1, SPOCK2, STUB1, TGFA, TRAF4, TRIO, TSPAN9, VIPR2, XYLT1, YAP1

Column: 41698_2025_1121_MOESM1_ESM.pdf-26-COBL
Genes (54): ALDH1A1, AOX1, ARNT2, BEX4, C16orf89, CHCHD2, CHGB, CHPT1, CITED2, CKB, CNTNAP1, COCH, COL6A2, CRYGS, CTSB, DNAJB2, DOK5, DSCAML1, ECRG4, EMC10, EML2, F2R, FBN3, FERMT1, GAS6, GGCT, GNAI1, HHATL, KLC1, LRRTM1, LRRTM3, MLIP, OMG, P4HA2, PCDH7, PCDHGC3, PDIA4, PTPRE, RARA, RASSF4, SCD5, SCRG1, SLC4A2, SLC9A7, SLN, SOD2, SPARC, STON1, SYTL4, VGLL4, VPS37B, WASF3, WFDC1, YJEFN3

Column: 41698_2025_1121_MOESM1_ESM.pdf-26-MIR3189
Genes (53): ADD3, AFAP1, ARPC1A, ATP5F1B, AUTS2, CAMK2B, CAPN3, CCDC88C, CDH24, CDIP1, CRLF1, CYP2U1, FBXL16, FLNA, GALNT13, GIT1, GOLM1, GOT1, HES5, HIPK2, HSPB1, KCNMA1, KIF1A, MAL, MAPK8IP1, MT-ND2, NALCN, NCAM2, NUDT14, NXPH1, OCIAD2, PALM2AKAP2, PARP1, PKIG, PLEKHM2, PODXL2, PPP1R16A, PRDX6, PRKD1, PTPRF, RAMP2, RGS4, RRAS, SCARB2, SCN2B, SEMA6D, SHISA4, SOX10, SPECC1, ST3GAL5, SYN3, VSNL1, WASF1

Column: 41698_2025_1121_MOESM1_ESM.pdf-26-KCNAB2
Genes (57): ADCK2, AMZ1, ANKRD9, APLP2, BAIAP2, BSG, BTD, CHI3L1, CNTNAP5, CTXN1, DLGAP4, DMD, EPB41L1, EPHA2, EPHA4, FNDC10, GALNT15, GBA2, GHITM, GLS, GRID1, HOMER3, IGSF21, INAFM1, ITPK1, ITPRIP, KIAA0232, MDFI, MDGA1, MDM2, MRPL41, MT-ATP6, MYH10, NIBAN1, NREP, NSMF, NTSR2, NUPR1, NXPH4, PHPT1, RPL13, RPL37A, RTN4, SELENOW, SHC1, SHISA6, SLC3A2, SNAP25, TBC1D9, TMEM132A, TMEM265, TMOD1, TRIP6, TSPAN18, UCHL1, YWHAG, YWHAH

Column: 41698_2025_1121_MOESM1_ESM.pdf-26-PFKM
Genes (57): ADAM23, AMOTL1, ANKRD55, ASPHD1, AURKAIP1, BCAR1, CAMKK1, CDO1, CELF3, CELSR1, CHL1, CMTM8, COL3A1, CSTB, DGKG, DMTN, DNM3, EFR3B, EMX2, FZD7, GFPT2, GGT5, GIPC1, GPSM2, H4C2, HPCA, ID4, IGFBP6, IL17RB, KCNK12, MT-CYB, MYO1E, NACC2, NAPA, NCDN, NDRG4, NPTN, NTNG1, NYNRIN, OPHN1, PCDH17, PDE5A, PDZD4, PITPNM3, PLPPR1, PLXNA2, RNF182, SGMS1, SMAP2, SNCB, SSX2IP, STAT6, SYNGAP1, TMEM108, TMEM200C, USP24, ZCCHC24

Column: 41698_2025_1121_MOESM1_ESM.pdf-27-DIRAS2
Genes (53): BICD1, CCDC85B, CD59, CHD4, COX6B1, CPLX2, CRMP1, CSMD3, CYFIP2, DAAM2, DRP2, EFHD2, EPHB4, EYA2, EZR, FGFBP3, FNBP1, FNDC1, FZD8, GNG12, GRM7, GUK1, HAP1, HKDC1, HSP90AA1, IFI16, ITGA6, LIMK1, LTBP1, MARCKSL1, MT-ND6, NEU4, NT5C2, PCDH9, PDGFRA, PDXK, PENK, PFKL, PIK3R1, PLAAT3, PTPN5, RASGEF1A, RASL10A, RILP, RPL13A, SELENOP, SLC5A3, TBCB, TGFB3, VCAM1, VOPP1, WIPF3, XAF1

Column: 41698_2025_1121_MOESM1_ESM.pdf-27-NRCAM
Genes (56): ACSL3, ADAMTSL1, ADGRA1, AQP1, ATL1, BCL2L11, CABP7, CASZ1, CCND2, CDH20, CDK5R1, CDKN2C, CEP170B, CHADL, COX5A, CSMD1, CTDSP2, DBP, DNM1, FBLN7, GLTP, GLUL, GNAL, GRIK2, HEBP1, HLA-DPB1, ID3, ITGA7, MACF1, MRPL54, MX1, MXRA8, NCAM1, NDUFAF8, NENF, NEURL1, NPTXR, PIANP, PIP4K2A, PMP2, PPL, PPP2R2C, SERPINA3, SERPINH1, SHMT2, SNAI1, SNAP91, STAT2, STK32A, STMN2, TBCA, TMEM98, TMTC2, TPM4, WARS1, ZNF488

Column: 41698_2025_1121_MOESM1_ESM.pdf-27-ENPP6
Genes (56): ACOT7, AFF2, ANXA4, APLNR, BCL2L1, BMERB1, C1QTNF4, CHD5, COL23A1, CRYM, DEGS1, DNAJC8, EHBP1L1, FGF11, GFAP, GLI2, GPRC5B, H2AC25, HMG20B, HSPA12B, IER5, IQGAP1, ITPKA, KCNH3, MFAP4, MGAT4B, MINDY1, PABPC5, PCSK1, PDE6D, PFDN5, PIK3R3, PIM3, PNCK, PPP1R12C, PREX1, PRUNE2, PSD, PTCH1, PTPRZ1, RASA3, RNH1, SCG2, SLC1A3, SLC44A2, SMIM10L2A, SPOCK1, SSBP4, STIP1, SV2B, TM7SF3, TMCC1, TNS3, TPI1, TRH, ZNF404

Column: 41698_2025_1121_MOESM1_ESM.pdf-27-RAB6A
Genes (53): ACADVL, AP2B1, ARL6IP4, C1orf115, C1orf54, CHGA, COL5A2, CPLX1, ERGIC3, FAM222A, FCHSD2, FKBP4, FRMD4B, GAL3ST3, GNA14, GPR146, IGFBP4, KANK2, LAMB1, MAN2A1, MARCKS, MAZ, MDGA2, MPRIP, MYBPC1, NKAIN4, NTRK2, OLIG1, PCDHGA5, PHC2, PHF24, PID1, PLD3, PLEC, PRICKLE2, PRMT2, PTP4A3, PYGL, RAB6B, RABAC1, RHBDF1, RHOBTB3, S100A13, SH3BP5, SH3PXD2B, STMN4, SYNGR3, SYT1, SYT12, TCEAL6, TNK2, TRIM67, VAV3

Column: 41698_2025_1121_MOESM1_ESM.pdf-28-GORASP1
Genes (52): ACOT11, ADAT3, AP2M1, ARHGEF12, ATP5F1D, CA4, CASTOR2, CD63, CHLSN, CHST9, CPNE6, CREB3L1, CSGALNACT1, DCBLD2, ESYT2, EVI5L, GPR162, GRM3, ILK, JAK1, KCND1, KCNIP3, KCTD3, KLF15, LEPROT, LONRF2, MRPS6, NDUFA13, NDUFB4, NDUFS6, NPPA, NR0B1, OPLAH, PAQR6, PHF21A, PLLP, PLXNB2, POU3F1, PPIC, PRIMA1, RAP1GAP2, SAMD4B, SFRP1, SIN3B, SLC2A12, SPR, SRRM2, SRSF9, ST3GAL4, TMEM167A, UQCR11, YWHAZ

Column: 41698_2025_1121_MOESM1_ESM.pdf-28-ACTN2
Genes (54): ADAMTS14, ADRA2A, AGAP2, AK4, ANK2, ATP6V0A1, CAMKK2, CASK, CDC42SE1, CDH10, CTSD, EGFL7, ESYT1, EVL, FAM163B, FRY, GPM6B, GPR155, GPR45, GRAMD2A, GSTA4, HTRA1, IGF1R, IGSF3, IKZF2, IRX1, KCNAB1, LIPG, LMTK2, MAPRE3, MLLT1, MYL6, NOMO2, PCDH8, PDPN, PHLDA1, PLXNB3, PNPLA7, PPP1R18, PSMA7, PSPH, PTGDS, RPL36, RUFY3, SCP2, SLC25A22, SMO, TCF12, TFPT, TNS2, TPGS2, TPM2, TPST2, ZDHHC22

Column: 41698_2025_1121_MOESM1_ESM.pdf-28-EPHB6
Genes (52): ACACB, ACO2, ACYP1, ADAM19, AGPAT2, ANXA1, ARHGDIA, BSN, CALM1, CDC42EP3, CELF1, CHSY3, CLCN7, CNTNAP3, COL9A3, CRISPLD2, CYB5R1, DCC, FAM107A, FBLN1, FMC1, FZD9, GAS7, H2BC26, IDH2, INA, INSM1, KALRN, LRRC4B, NDE1, NKD2, NUDT10, PCDH20, PCGF2, PDE4DIP, PGBD5, PPM1B, PSAT1, RAB10, RAMP1, RCAN2, RPL4, RPL6, RPS21, SEMA5A, SERF2, SMARCA2, TKT, TMEM144, TMTC1, UBL5, ZC4H2

Column: 41698_2025_1121_MOESM1_ESM.pdf-28-NAV2
Genes (51): ABLIM1, ABRACL, ADRA1A, AHNAK, ATP1B1, BEX5, BTN3A3, C1orf122, CIAO2B, CNOT12, CSF1R, DNM2, DUSP26, EEIG1, ENPP2, ETNK2, GRB10, HAPLN1, HCN2, HPCAL1, HSD17B12, IRX5, MINK1, MRAP2, MT-ND4L, NFIX, NRXN1, NTRK3, PACC1, PARVB, PDXP, PGAP1, PXN, QKI, RBPJ, RIN1, RND3, RPL8, SAPCD2, SERPINE1, STON1-GTF2A1L, STX1A, SYN2, TCEAL4, TGFBI, TNC, TNRC18, TPP1, WNK1, ZIC2, ZNF385A

Column: 41698_2025_1121_MOESM1_ESM.pdf-29-FN1
Genes (53): ABCA8, AKR7A2, ANKS1A, APOC1, ASAP1, BCAN, C1QBP, C1QTNF6, CALY, CBFA2T3, CDC42EP5, CDKN1A, CLIP3, CLTA, CORO7, DDB2, DDRGK1, EFNB1, EFNB2, ENO2, FGFRL1, G6PD, GALNT17, GTF3C6, HECW1, HPRT1, ISLR, IVD, JAG1, KCNA3, LARP6, LDLRAP1, LENG8, LNX1, LONP1, MAP3K10, MAST3, MCC, MKNK2, MMP28, MORF4L2, NDUFA7, NDUFB9, P2RY1, PAPLN, PDAP1, PPP2R3B, RGR, RPL41, SH3GL3, SHISAL1, SIX5, TRIR

Column: 41698_2025_1121_MOESM1_ESM.pdf-29-PPIP5K1
Genes (56): ACSS3, ACTB, AJM1, ANOS1, ATP1B2, C5AR1, CAB39L, CASP3, CAV2, DCAF12L2, DUSP3, DYRK3, FBLN5, FLOT2, GJC2, GPR37L1, GRIN1, INSYN2A, IP6K2, ITGA9, KCND3, KCNJ11, KIZ, KLHL21, KLHL29, LRRTM4, LSAMP, MT1H, NDRG1, NDUFS8, NPTX1, OLFML2A, PABPN1, PGAM1, PHACTR2, PLCG1, PLPPR2, PODNL1, PPM1H, RPS24, RTN3, SCD, SEMA3B, SEMA7A, SFXN5, SHANK1, SLC12A5, SNX10, SPP1, TMEM35A, TMEM61, TPM3, TTC28, ULK1, VEGFB, VSTM2L

Column: 41698_2025_1121_MOESM1_ESM.pdf-29-CAVIN1
Genes (50): ACTL6B, ADD1, ADGRL2, AIF1L, ARPC5L, ATP6V1G1, B3GNT9, CDK9, CHCHD10, CHRNB2, CORO1C, CTNNA1, CYC1, CYCS, DIRAS1, DLGAP3, DPYSL2, EDN3, EMC1, ERC1, GALNT18, KCNN2, KIAA1191, KIF22, KIF5A, KLRC3, KY, LPL, NDUFB7, NOVA1, NRSN1, NRXN3, PDE8B, PHYHIP, PLPP2, PSD3, RUNDC3A, SNX3, SORT1, SST, STC1, STXBP1, TLE5, TMCC3, TMEM178A, TPK1, TPRN, VWA1, ZFAND5, ZIC1

Column: 41698_2025_1121_MOESM1_ESM.pdf-29-ABHD6
Genes (52): AAK1, ABR, ATP6V0D1, BMP8B, C2orf72, CCDC9, COL18A1, COL9A1, CTBP1, CTNND2, EVA1B, FAM131A, FGF14, GNAS, GXYLT2, HES1, HPCAL4, HTRA3, KIF3C, KLHDC8A, LAMA2, LDLRAD3, LRP1, LRRN1, MAD1L1, MAPK8IP3, MAPT, MIIP, NHERF1, NT5DC2, OCRL, P4HB, PACSIN1, PCDH18, PLBD2, PLTP, PPP1R14B, PTCHD4, RNF128, SCN7A, SGCB, SLC12A9, SLC15A2, SOCS1, SOX21, SPINT2, STAC2, STEAP3, TGFBR3L, TMSB4X, TRIM62, ZFP36L1

Column: 41698_2025_1121_MOESM1_ESM.pdf-30-EMILIN3
Genes (56): ADA, ALAD, ARID5A, ARMCX2, BIN1, CALB1, CASKIN1, CDC42EP4, CDH4, CELSR3, CHD3, CIB1, CRIP2, CXCL12, DBNDD2, DDN, DLG4, EDNRB, EEF2, FGF12, HS3ST3A1, HSP90AB1, IGSF8, INF2, INPP5F, INPPL1, ITGA2, KLF3, LGR6, LRRC61, MAPK10, MASP1, MOBP, MTHFD2, PKNOX2, PLCB1, PRKCE, PTPRN2, RAI2, RPS15, SCN3B, SEMA6A, SESN3, SH3BP2, SPTBN5, SRD5A1, SSBP2, STAMBPL1, TAGLN3, TMEM151B, TMEM169, TMSB10, TSPAN14, VAPA, ZBTB7A, ZMYND8

Column: 41698_2025_1121_MOESM1_ESM.pdf-30-BMP8A
Genes (51): ACOX2, ADCY1, AKT2, ARHGAP32, ATP5MC3, BAIAP3, BST2, CA3, COPS9, DENND5A, EFR3A, ELN, EMID1, FNTB, FOXO6, H2BC5, KCNS3, LGALS1, LINGO1, MT-ND5, MT1M, MYT1L, NFE2L1, NFE2L3, NIPSNAP2, PDGFRB, PEAK1, PEG10, PIP5K1B, PMPCA, PPFIA3, RADX, RCAN1, RDH10, RGS12, RPP25, SDC4, SERPING1, SH3BGR, SLC12A7, SLC1A2, SPSB1, SRCIN1, STX3, SULT4A1, TACC1, TEAD1, TMEM59, TNFRSF14, TNXB, ZNF275

Column: 41698_2025_1121_MOESM1_ESM.pdf-30-CSRNP1
Genes (46): ADCYAP1R1, AGAP1, AGFG1, AIFM1, ANXA6, ARHGEF2, B4GALT1, BTG1, CDH18, CRISPLD1, CTNND1, DDIT4L, ECI2, EGFL8, ERBB2, EXOSC10, FAHD2B, GP1BB, HMGB1, INMT, JPH3, KCNJ16, KIAA0930, MKLN1, MRPL23, MTSS2, MYH14, OAZ1, PGM2L1, PHACTR1, PI4K2A, PKM, PLEKHB1, PPP1R1C, PYGO1, RELL1, RHOD, RIMS3, RNF187, SCG5, SEMA6C, SLC6A17, TSC22D1, TSC22D4, TUBB3, ZNF362

Column: 41698_2025_1121_MOESM1_ESM.pdf-30-ARAP3
Genes (50): ABCG1, ACADL, AHNAK2, ATP5PD, ATXN7L2, BBC3, BCAP31, BSCL2, C11orf96, CALCRL, CHST7, CLTC, CSDE1, CTSO, CTXND1, DKK3, EDF1, EPB41L3, EPHA3, FGFR2, FLVCR2, GNPDA1, H1-3, HNRNPA2B1, LASP1, LIMCH1, LSS, LZTS3, MAGED1, MMP2, NDUFB10, PAK1, PLEKHG5, PRKG2, RAB33A, RPL17, RPL27A, SH2D4A, SLC27A3, SLC9A9, SNORC, STUM, SULF2, TALDO1, TBC1D24, TP53INP2, TRIM22, TSPYL2, XPOT, ZSWIM6

Column: 41698_2025_1121_MOESM1_ESM.pdf-31-SORBS1
Genes (49): ABCA3, ACTR3B, ALKBH5, ANKRD45, ARHGAP24, ARHGAP6, ASPH, CALM3, CDYL2, DGLUCY, ELOVL5, ETNPPL, FADS2, FAM168A, FBXW7, GRIN2A, HIP1R, IGSF11, INSYN1, ITGA11, KIAA1671, LDB1, LIX1, MAMDC2, MAP6, MRC2, MTCH1, NKX6-2, PBX3, PKP4, PLS3, PRKAG2, RHBDL3, RIT2, RPL35, RPS19, RRAD, RTN4R, SEM1, SIGLEC1, SLC11A2, SNRPD2, SORBS2, SPMIP6, TAF10, TMEM106B, TMEM278, UBE2Z, ZFR2

Column: 41698_2025_1121_MOESM1_ESM.pdf-31-PTPRD
Genes (48): ACY1, ADAMTS1, ADGRL1, AIFM3, ARHGEF7, B4GALT6, BLVRB, CABP1, CLTB, COX7C, CPEB4, CTDSPL, DCTD, DLL3, DNAH9, FA2H, FTL, GABRA2, GRK2, GSR, GSTO1, H4C8, HNRNPH1, HSD17B4, HSPD1, IFI44L, IGF2R, IK, JAZF1, KLHL24, LAMC1, MRPL34, MT-ND4, NAA38, NFATC4, PDZRN3, PIN1, PREX2, RAB5B, RDH11, ROBO3, RPL22, SACK1H, ST13, TPD52L1, TTYH1, USP54, ZDHHC14

Column: 41698_2025_1121_MOESM1_ESM.pdf-31-CCDC28A
Genes (51): ABCD2, ANAPC11, ANGPTL2, ANKS1B, C19orf53, C1QL1, C1QL2, CCM2, CHPF, CLASP2, CLSTN2, CRTC1, CSRNP2, DLG1, EFHD1, EHMT1, EIF4G1, ENSA, IGFBP5, KCNE4, LARGE1, LRP1B, LZTS2, MADD, MAOA, MICOS13, MRPS34, MTURN, MYOF, NOS1, OGFOD1, OTUB1, RHOC, RTN1, SDC2, SDF4, SLC4A4, SLITRK5, SNURF, SORBS3, SPRED1, STARD7, STK32C, SYNE1, SYT11, TMEM9B, TP53I13, TTC7B, TVP23A, UBXN6, ZNF706
